Gene lists read by software from the paper's tables and supplementary files (Rummagene). Names were converted to human gene symbols, whatever the organism studied; row order is not kept.

Genes (8): OCLN, ACTB, DEFB4A, CXCL8, S100A7, CAMP, RNASE7, CLDN14
Column: 18_2022_4440_MOESM1_ESM.docx-2-Gene
Caption: Supplementary file1 (DOCX 3708 KB)

Paper: PMC9276586
